Paper: PMC7707180
Source: Rummagene, which extracts columns of genes from supplementary tables. Genes are given as human symbols even where the study used another organism, and not in the table's order.

Column: supp_RA120000895_160771_2_supp_585639_qfprd3.docx-0-Gene
Caption: Supplemental Data
Genes (145): MTOR, PIK3R3, RRAGC, IGF1, MAP2K2, GRB2, ATP6V1B1, MAPK3, SLC38A9, WDR59, AKT3, MLST8, IRS1, PDPK1, WNT9B, WNT10B, FNIP2, SEC13, CLIP1, PIK3R2, TTI1, WNT4, PRKCA, TNF, IKBKB, HRAS, ULK2, GSK3B, INSR, FZD7, STRADA, WNT2B, RPS6KA1, LAMTOR1, WNT8B, FZD3, DEPDC5, WNT5B, NRAS, PRKCB, ATP6V1C1, LAMTOR2, SGK1, PTEN, PRR5, WNT10A, FLCN, ATP6V1H, TBC1D7, NPRL2, LAMTOR3, TSC2, MIOS, DDIT4, ATP6V1G3, WNT9A, EIF4EBP1, RPS6, AKT1S1, EIF4B, GRB10, ATP6V1G1, ATP6V1B2, LAMTOR5, ATP6V1G2, WNT8A, FZD5, RPS6KB1, EIF4E, RPS6KA3, RPS6KA2, TNFRSF1A, AKT2, TELO2, SKP2, RRAGA, WNT16, PIK3R1, LRP6, SLC3A2, WNT7A, DVL3, RHOA, TSC1, RAF1, RPS6KB2, FZD9, WNT1, ATP6V1E2, WNT2, BRAF, PRKCG, FZD6, ATP6V1D, AKT1, LRP5, ULK1, WNT11, WNT6, FZD1, PIK3CA, RICTOR, MAPK1, WDR24, SESN2, SLC7A5, FZD10, DEPTOR, STRADB, RRAGB, LAMTOR4, DVL1, CHUK, ATP6V1C2, IGF1R, WNT5A, RPTOR, WNT7B, FZD2, FNIP1, MAP2K1, RHEB, RNF152, ATP6V1E1, NPRL3, INS, DVL2, PRKAA1, KRAS, PRKAA2, SEH1L, MAPKAP1, CAB39, FZD4, CAB39L, EIF4E2, RRAGD, ATP6V1A, PIK3CD, RPS6KA6, SOS1, LPIN1, STK11, PIK3CB, SOS2
